Paper: PMC8551472
Source: Rummagene, which extracts columns of genes from supplementary tables. Genes are given as human symbols even where the study used another organism, and not in the table's order.

Column: main.nxml--Genes
Caption: with a few exceptions that were identified in different stages (11.67%, 63/540; Figure 5C; **Table 3**)  Stage-specific RNA editing sites located in the same gene regions tended to be identified in the same differentiation stagesSNHG14;SNURF;SNRPNAL357562.1GJC1DFFAZDHHC20NANOGDANT2MAGT1EIF2AK2”BDNF-ASGSRBMPERMYL3DPPA4DNMT3BAC010522.1;ZNF587BPGAM5HELLSFBN2GINS1
Genes (10): FCF1, GJC1, GSR, NUP43, PGAM5, TRIM65, TTC31, ZFP42, ZNF320, ZPR1

Column: main.nxml--Gene
Genes (14): BMPER, DFFA, DNMT3B, DPPA4, FBN2, GINS1, GJC1, GSR, HELLS, MAGT1, MYL3, NANOG, PGAM5, ZDHHC20
